Paper: PMC8026493
Gene lists read by software from the paper's tables and supplementary files (Rummagene). Names were converted to human gene symbols, whatever the organism studied; row order is not kept.

Column: v1.xml-Table_6-Unnamed_0
Genes (5): AQP1 AQP9 AR ESR1 TBXT
